Gene lists read by software from the paper's tables and supplementary files (Rummagene). Names were converted to human gene symbols, whatever the organism studied; row order is not kept.

Genes (5): CHD2, AP3B2, SH3GL3, NMB, HOMER2
Column: ec-6-528.nxml--Gene_name
Caption: coworkers reported, the region 15q24.3-qter contains several genes involved in brain development and functioning (**Table 2**)  Genes involved in brain development and functioning located in the region 15q25.2–15q26.1AP3B2HOMER2SH3GL3NMBCHD2

Paper: PMC5597972
